Paper: PMC9784451
Gene lists read by software from the paper's tables and supplementary files (Rummagene). Names were converted to human gene symbols, whatever the organism studied; row order is not kept.

Column: vetsci-09-00667.pdf-2-Gene_symbol
Genes (16): MX1, TLR5, IRF1, OAS2, TMCO6, STAT1, ISG15, TRIM8, NOD2, SLPI, CCL5, RAB20, TLR2, STAT2, SLC11A1, TLR8
